Paper: PMC11406069
Source: Rummagene, which extracts columns of genes from supplementary tables. Genes are given as human symbols even where the study used another organism, and not in the table's order.

Column: main.nxml-Table_2-Genes; main.nxml-Table_6-Item
Genes (9): IL6, IRAK1, TLR1, TLR2, TLR4, TLR6, TLR7, TLR8, TLR9
